Paper: PMC10017215
Source: Rummagene, which extracts columns of genes from supplementary tables. Genes are given as human symbols even where the study used another organism, and not in the table's order.

Column: JO2023-9931419.nxml--Variable
Caption: regression (univariate) analysis showed that 8 DEm5CRGs were related to OS (P < 0.05; **Table 2**)  Cox regression (univariate) analysis 8 DEm5CRGs related to OS (P < 0.05)APODGAMTFKBP10ASCL2MFAP2CREB3L3PLEKHS1AGT
Genes (8): AGT APOD ASCL2 CREB3L3 FKBP10 GAMT MFAP2 PLEKHS1
